Paper: PMC11729375
Gene lists read by software from the paper's tables and supplementary files (Rummagene). Names were converted to human gene symbols, whatever the organism studied; row order is not kept.

Column: TCA-16-e15488-s001.docx-0-Gene
Genes (12): FGFR3 FLT4 ERBB2 IGF1R FLT1 EGFR FLT3 FGFR4 KDR FGFR2 FGFR1 GAPDH
